Source: Rummagene, which extracts columns of genes from supplementary tables. Genes are given as human symbols even where the study used another organism, and not in the table's order.

Genes (22): MRS2, SLC16A7, PARK7, ACTN3, PNKD, LDHAL6B, TP53, HIF1A, LDHA, LDHC, SLC16A3, PFKFB2, SLC5A8, SLC25A12, SLC16A8, LDHB, LDHAL6A, PER2, SLC16A1, SLC5A12, LDHD, HAGH
Column: Table_2.docx-0-gene
Caption: of 24 LRGs in LUAD patients by univariate Cox regression and Kaplan-Meier analysis ( **Supplementary Table 2**)  Click here for additional data file

Genes (5): FSCN1, KRT6A, CPAMD8, PKP2, HMMR
Column: Table_1.docx-0-lncRNA
Caption: Data were analyzed using 2 -ΔΔCT values. Primers for the genes are displayed in **Supplementary Table 1**  Click here for additional data file

Paper: PMC9585198
